Paper: PMC12766212
Source: Rummagene, which extracts columns of genes from supplementary tables. Genes are given as human symbols even where the study used another organism, and not in the table's order.

Column: mmc1.docx-2-Abbreviation
Genes (14): LGR5, SLC12A2, INSR, MUC2, SLC5A1, POMT1, CLCA4, GABRA1, IDO1, CFTR, CLCA1, COL2A1, ANO1, HR
